Paper: PMC8989945 (part 2 of 2)
Gene lists read by software from the paper's tables and supplementary files (Rummagene). Names were converted to human gene symbols, whatever the organism studied; row order is not kept.

Column: 10434_2021_11135_MOESM4_ESM.xlsx-19065_CTC-PB_annotation_summary-Gene
Caption: Supplementary file4 (XLSX 210 kb)
Genes (57): MUC17, CHRNB2, RHCE, TOB1, ABITRAM, HEG1, MPHOSPH9, CHD2, ZFP90, HIVEP1, NFATC2, TTI1, IL17RA, RPS6KB1, WRN, AIFM1, MACF1, PLCG2, RAC1, SYNE1, KLHL40, PTGR3, IFI44, KCNMB1, HAUS1, PRR36, FBN3, ZFHX3, STAT4, PHIP, TET2, OSBP, ETV6, FOS, S1PR1, G3BP1, ZNF462, GPIHBP1, MUC16, UBE2D2, ANKRD50, TP53BP1, TASOR2, KNG1, SLC12A6, CLCN3, ECM2, CEBPZ, SLITRK1, SCNM1, KIAA0753, TMEM87B, VPS13A, METTL3, LALBA, CRAT, MKI67

Column: 10434_2021_11135_MOESM4_ESM.xlsx-19065_CTC-PB_annotation_summary-EnsemblID
Caption: Supplementary file4 (XLSX 210 kb)
Genes (57): KIAA0753, SYNE1, S1PR1, MUC17, KLHL40, IL17RA, TTI1, MACF1, PTGR3, WRN, VPS13A, MPHOSPH9, PLCG2, FBN3, CHD2, LALBA, ANKRD50, CLCN3, AIFM1, CRAT, PRR36, G3BP1, ZFP90, MKI67, OSBP, SLITRK1, NFATC2, IFI44, ECM2, RPS6KB1, RAC1, METTL3, CEBPZ, ZNF462, TASOR2, ZFHX3, TOB1, CHRNB2, RHCE, KNG1, KCNMB1, FOS, STAT4, PNMA6E, PHIP, SLC12A6, HEG1, TET2, HAUS1, ABITRAM, ETV6, GPIHBP1, UBE2D2, TMEM87B, MUC16, HIVEP1, TP53BP1

Column: 10434_2021_11135_MOESM4_ESM.xlsx-28089_MET1-PB_annotation_summar-Gene; 10434_2021_11135_MOESM4_ESM.xlsx-28089_MET1-PB_annotation_summar-EnsemblID
Caption: Supplementary file4 (XLSX 210 kb)
Genes (10): BPTF, TET2, SP2, QSER1, TLE3, CMPK2, TET3, FAM193A, THEMIS2, ATP11A

Column: 10434_2021_11135_MOESM4_ESM.xlsx-36541_CTC_FollowUp-PB_FollowUp-Gene
Caption: Supplementary file4 (XLSX 210 kb)
Genes (67): ZMAT2, OR10D3, MTMR6, MUC16, FAM13B, SETMAR, NDEL1, SLCO3A1, ADAR, TMEM131, REXO2, RAB3GAP2, HMGCR, GATAD1, MUC5B, ZNF91, JAK1, CHD6, TPX2, CYP4F12, IGF1R, SOS1, RIF1, RPS7, STON2, SHKBP1, LRP1, SLC71A1, MYO18A, CDC14A, ARHGAP32, ALMS1, TBCB, CEP128, PIAS2, LIG4, PHF3, CASS4, NCOA3, BRWD3, MED24, WDR53, BMS1, CDC37, ANKS1B, LRRC8A, GCH1, PLIN5, LRRK2, SFSWAP, GBF1, SORCS2, RUBCN, PAPOLA, PDPR, TFDP1, RPLP0, GSDMB, CAPN2, CALD1, ORC3, TAF1, ZBTB49, ZKSCAN8, NCOA6, CALM2, MLKL

Column: 10434_2021_11135_MOESM4_ESM.xlsx-36541_CTC_FollowUp-PB_FollowUp-EnsemblID
Caption: Supplementary file4 (XLSX 210 kb)
Genes (66): BMS1, ANKS1B, NDEL1, LIG4, LRRC8A, ORC3, NCOA6, TPX2, LRP1, ZNF91, ZMAT2, PDPR, CASS4, SOS1, PHF3, CAPN2, PAPOLA, WDR53, CDC37, TMEM131, SETMAR, ZKSCAN8, BRWD3, GSDMB, REXO2, CEP128, STON2, RUBCN, SLC71A1, SHKBP1, CHD6, CALD1, PIAS2, HMGCR, ZBTB49, NCOA3, RPS7, MED24, SLCO3A1, TBCB, TFDP1, TAF1, LRRK2, ADAR, GATAD1, OR10D3, RIF1, PLIN5, FAM13B, CALM2, SFSWAP, MLKL, CYP4F12, IGF1R, MUC5B, SORCS2, GBF1, MUC16, RPLP0, CDC14A, GCH1, ALMS1, MTMR6, RAB3GAP2, JAK1, ARHGAP32

Column: 10434_2021_11135_MOESM4_ESM.xlsx-36541_CTC-PB_annotation_summary-Gene
Caption: Supplementary file4 (XLSX 210 kb)
Genes (15): IGFL1, IK, ARAP3, EEF1G, FAIM2, ARHGAP35, LELP1, ARHGAP26, FCHSD2, KLK10, ZNF586, MC5R, CEACAM8, MYO18A, GTPBP4

Column: 10434_2021_11135_MOESM4_ESM.xlsx-36541_CTC-PB_annotation_summary-EnsemblID
Caption: Supplementary file4 (XLSX 210 kb)
Genes (15): IGFL1, ARHGAP35, EEF1G, LELP1, PNMA6F, IK, KLK10, MC5R, ARAP3, GTPBP4, FAIM2, CEACAM8, ZNF586, ARHGAP26, FCHSD2

Column: 10434_2021_11135_MOESM4_ESM.xlsx-36978_CTC_FollowUp-PB_FollowUp-Gene; 10434_2021_11135_MOESM4_ESM.xlsx-36978_CTC_FollowUp-PB_FollowUp-EnsemblID
Caption: Supplementary file4 (XLSX 210 kb)
Genes (34): CNNM2, NIBAN1, UFD1, GPATCH8, NCOA3, ZMYM6, PLXNA3, TSHZ3, TMEM131, TOB2, SUPV3L1, AUP1, KMT2D, ANKLE2, HERC6, NOA1, UBE3B, IL17RA, RPS6KA5, HELB, ZNF274, PPP6R2, PRDX1, GEMIN5, MYOF, ZNF595, SMARCA4, RPL13, MTFR1L, LRP1, BCR, MUC19, ZNFX1, TARDBP

Column: 10434_2021_11135_MOESM4_ESM.xlsx-36978_CTC-PB_annotation_summary-Gene; 10434_2021_11135_MOESM4_ESM.xlsx-36978_CTC-PB_annotation_summary-EnsemblID
Caption: Supplementary file4 (XLSX 210 kb)
Genes (19): DDX6, ITSN2, PTGER4, PECAM1, NME2, HIPK3, RSRP1, FLNA, MATR3, IFITM1, TENT5A, CSTB, BRD10, KAT6A, RIT1, BTN2A1, RPS3A, AHCTF1, MCTP1

Column: 10434_2021_11135_MOESM4_ESM.xlsx-36978_MET2-PB_annotation_summar-Gene; 10434_2021_11135_MOESM4_ESM.xlsx-36978_MET2-PB_annotation_summar-EnsemblID
Caption: Supplementary file4 (XLSX 210 kb)
Genes (7): TICAM2, NPAT, GGA3, RBM10, MAPK1IP1L, IGF1R, PRDM1

Column: 10434_2021_11135_MOESM4_ESM.xlsx-68185_CTC-PB_annotation_summary-Gene; 10434_2021_11135_MOESM4_ESM.xlsx-68185_CTC-PB_annotation_summary-EnsemblID
Caption: Supplementary file4 (XLSX 210 kb)
Genes (39): FRMD4B, IQGAP1, MYCBP2, SOX4, NDUFA13, ATP6V1A, WDR11, RBBP6, NOPCHAP1, HK1, OTUD4, HSPD1, NUP214, GRPEL1, SMG1, CETN2, FAM199X, PSMD1, ATP11B, FZD6, PALB2, NFAT5, PPP1R15A, NOL10, SDCBP, NARS1, PFN1, PTX3, ZMAT2, CFLAR, SETX, SFI1, ARHGAP12, MYH9, TBC1D2B, CSDE1, ZDHHC6, RESF1, HSPA5

Column: 10434_2021_11135_MOESM4_ESM.xlsx-68185_MET1-PB_annotation_summar-Gene; 10434_2021_11135_MOESM4_ESM.xlsx-68185_MET1-PB_annotation_summar-EnsemblID
Caption: Supplementary file4 (XLSX 210 kb)
Genes (8): NIF3L1, LMOD1, PUM3, MLLT3, ZSCAN9, NR4A2, ZNF511, CCDC88C

Column: 10434_2021_11135_MOESM4_ESM.xlsx-79388_CTC-PB_annotation_summary-Gene; 10434_2021_11135_MOESM4_ESM.xlsx-79388_CTC-PB_annotation_summary-EnsemblID
Caption: Supplementary file4 (XLSX 210 kb)
Genes (34): RBM12, HIVEP1, IK, NIPAL2, TTC3, HIPK3, SLC17A6, MACROH2A1, TGM3, AKAP8, TSPAN17, MAN2A2, ATOSB, SLC7A7, RRBP1, DMXL2, OR10H5, CAMSAP1, ABCA7, F5, NFKBIZ, PPIL4, ADGRG4, DDX60L, PRDM10, ERVFRD-1, ZFP90, TANC2, OTOL1, C1S, VCP, AKT1, TRIM25, WARS1

Column: 10434_2021_11135_MOESM4_ESM.xlsx-79388_MET1-PB_annotation_summar-Gene; 10434_2021_11135_MOESM4_ESM.xlsx-79388_MET1-PB_annotation_summar-EnsemblID
Caption: Supplementary file4 (XLSX 210 kb)
Genes (67): TARDBP, IMMT, ARAP2, BOD1, CD44, LYPD5, METTL4, WAS, DSTYK, ARHGAP25, ZNF789, SLTM, ZMAT2, RAB8A, TASOR, DMXL1, OR5AU1, DHRS9, TEP1, STIM1, ALMS1, CABYR, SLC12A6, PSMB7, KIAA0040, SAP130, VRK3, HERC1, GAB1, PTHLH, ARID2, SHKBP1, SERPINA7, ANXA6, VCPIP1, HIVEP2, EPHA5, TM4SF4, LARS1, VAV1, PDCD11, PCNT, NLRP3, LIN7C, NCOR1, PKHD1L1, TUFM, MAP1B, TMEM184C, IFFO1, GET1, ZNF337, FUS, ANKRD12, BCOR, SSH2, CAPN14, CYFIP2, ZNF532, AGO4, SPTBN2, GTPBP2, GLB1, CPVL, LRTM3, MDN1, CAMSAP2

Column: 10434_2021_11135_MOESM4_ESM.xlsx-79412_2nd_CTC-PB_annotation_sum-Gene; 10434_2021_11135_MOESM4_ESM.xlsx-79412_2nd_CTC-PB_annotation_sum-EnsemblID
Caption: Supplementary file4 (XLSX 210 kb)
Genes (36): SSH2, SERPING1, TRAPPC8, YY1AP1, YLPM1, PPOX, NIN, MYH9, SVIL, DHRS1, EMILIN2, DNAH8, SNRPB2, HIVEP1, AGTPBP1, RNF38, SRRM1, KIAA2013, PRR14L, RAB7A, ASH1L, NOP56, ALAS1, RP2, TPGS2, IFT54, PLEKHO1, KMT2D, AHNAK, LAT2, PFKFB2, RBM12, QTMAN, ZFP36L1, DHX8, THBS3

Column: 10434_2021_11135_MOESM4_ESM.xlsx-79412_MET1-PB_annotation_summar-Gene; 10434_2021_11135_MOESM4_ESM.xlsx-79412_MET1-PB_annotation_summar-EnsemblID
Caption: Supplementary file4 (XLSX 210 kb)
Genes (12): SLF2, CREB1, AKAP13, WASF2, PYGL, AHNAK, NRDC, POGZ, JMJD1C, OGA, SNRK, ZNF292

Column: 10434_2021_11135_MOESM4_ESM.xlsx-79556_MET1-PB_annotation_summar-Gene; 10434_2021_11135_MOESM4_ESM.xlsx-79556_MET1-PB_annotation_summar-EnsemblID
Caption: Supplementary file4 (XLSX 210 kb)
Genes (46): MUC5B, PRMT2, BTN3A2, RAD23B, THEM4, HIRA, ANKRD50, HECTD4, ANKRD40, GMIP, MTRR, LRRK2, CSPP1, DBF4B, CYP4F8, ZYX, ARHGEF9, GOLGA6L6, ZEB1, LRRC25, DRC4, ANKRD12, ATM, PDPR, CNOT6, HTATSF1, FMN1, SKIC3, RP1L1, ITGB1BP2, RBPJ, OFD1, LAS1L, ABCA13, VPS13C, IKBKB, SMC3, WWC3, MLIP, PRUNE1, TMOD2, SPTAN1, SIRPD, VPS13D, ABCB6, CCAR1

Column: 10434_2021_11135_MOESM4_ESM.xlsx-81103_CTC-PB_annotation_summary-Gene; 10434_2021_11135_MOESM4_ESM.xlsx-81103_CTC-PB_annotation_summary-EnsemblID
Caption: Supplementary file4 (XLSX 210 kb)
Genes (44): BRD8, SERINC5, ALPK1, UNC119, SSH2, MAGED2, ZNF83, DEGS1, DOCK5, NCOA1, BLTP1, USF3, PFDN1, ATF6, MKLN1, PPP4R3A, ZRANB1, ARFGEF1, TENM1, PEX2, VWCE, SMARCAD1, ADGRG1, CHD7, TAF1, SSR1, ACAN, PAXBP1, ITGA11, NPEPPS, TBL3, RAB25, RNF34, MAPK6, IFRD1, MDN1, RRAGA, IQSEC1, VPS13B, CACNB1, CAPN7, ICE1, NUP205, CHMP3

Column: 10434_2021_11135_MOESM4_ESM.xlsx-81103_MET1-PB_annotation_summar-Gene
Caption: Supplementary file4 (XLSX 210 kb)
Genes (6): TBC1D20, ARID1A, RUSC2, UGGT1, PCF11, EIF2AK4

Column: 10434_2021_11135_MOESM4_ESM.xlsx-81103_MET1-PB_annotation_summar-EnsemblID
Caption: Supplementary file4 (XLSX 210 kb)
Genes (7): ARID1A, TBC1D20, EIF2AK4, CRYBG1, PCF11, UGGT1, RUSC2

Column: 10434_2021_11135_MOESM4_ESM.xlsx-101738_CTC_FollowUp-PB_FollowUp-Gene
Caption: Supplementary file4 (XLSX 210 kb)
Genes (245): IRF4, BARD1, SLC2A3, VEZF1, SETD5, TOP2A, SATB2, ASXL1, AHNAK, TPST1, LIG4, GSPT1, CLINT1, TRIB1, PPFIA1, NDST2, TBPL1, NIT2, LAMA1, STT3A, CHD1, OGFOD1, DOK6, TRIM28, TAB2, FYB1, NDUFV3, ZNF76, CDK5RAP3, STAT3, CEP350, SLC8A1, MICAL3, CLASP1, PTPN1, SYNPO2, UBE2L3, MAST3, ERLIN1, NKG7, F5, DAPK1, MFN2, PPP1R9B, KMT2E, JAK1, ANKRD12, NPL, CPEB4, TSC22D2, IGF2R, USP34, PRDM2, NACA, ARAP3, MAP4, PTPN23, RC3H1, TNRC6B, SECISBP2L, PEX1, TRPM7, TAOK1, FLNA, NALF2, TLR7, HDAC7, MICAL2, RTN2, NUMB, SRD5A3, MOB1A, RASA2, ZC3H12C, ALMS1, EIF3G, OR56B1, MUC3A, PACRGL, ZMYM3, ZAP70, DPYD, HAVCR2, SEC24B, ZNF664, TMEM8B, ATF5, RANBP9, MCCC2, KCNA3, MTOR, LYPLA1, ZFHX3, DOCK2, CLN5, SMARCE1, ARID3B, WDR11, MIER3, TLN1, COMMD3, SMG5, THRA, SYNM, ZNF626, RBM23, MUC7, FRYL, CCNJ, STK24, SYNE2, USP19, ZAN, PPM1G, RALBP1, OR1D5, GABPA, DOCK8, FGL2, SCN5A, RASGRP1, CRMP1, MAN2A1, ZNF394, RNF6, CDS2, BRWD1, BRD4, DNAJC7, MUC16, PARD3, AFF2, HERC1, ATP6V1C1, CA5B, LAMP3, PCF11, CPSF6, NPAP1, VCAN, NCOA4, LRP1, LMOD1, HIPK2, UBASH3B, RFX7, SLC22A15, FAT3, JAK3, CASP8AP2, HIF1A, TANK, NBN, EIF5, FASTKD3, MBD6, EP300, AGTPBP1, SMARCA2, ELP1, ACSL4, CSF2RB, PRKAB2, AREL1, SSC5D, SH3PXD2A, POLR1A, VWF, ERAP2, CCAR1, PSIP1, S100PBP, PI4KB, ZMIZ1, DTX3L, RELCH, ARHGAP35, DNAJC11, ILK, BPTF, ZNF33A, PXK, GPNMB, PIK3CB, HIVEP3, ZNF148, UBR3, RAB31, SLC49A4, ZFR, WIPF1, DNAJB5, TINF2, MORC2, ZNF407, CHIC2, RSL1D1, MPPE1, PCNX1, SACM1L, SPATA31C1, ACSF3, FGD1, CD53, TRIM14, ELP4, TBC1D2B, ZNF518B, C3, HSPA9, TET1, FAM20B, CD19, RASSF3, ABCB6, TNIK, KPNB1, SPEN, FLT1, IL12RB1, ALDH1L1, CHD3, IL7R, NCSTN, MYO18A, CD163L1, CCDC191, RYR1, NRP2, RYR3, CILK1, ARPC3, AEBP2, UNK, TMCO6, ZSCAN29, INPP4A, IFIT1, CHD1L, MAP3K14, CCDC88C, CD96, YAE1, DDX6, IPO8

Column: 10434_2021_11135_MOESM4_ESM.xlsx-101738_CTC_FollowUp-PB_FollowUp-EnsemblID
Caption: Supplementary file4 (XLSX 210 kb)
Genes (243): PARD3, ANKRD12, ZFR, SMARCE1, STT3A, RSL1D1, CHD3, OR1D5, RALBP1, RASGRP1, HSPA9, ATF5, HIF1A, RASSF3, RAB31, RASA2, SYNPO2, PTPN1, JAK3, SPATA31C1, CA5B, NCOA4, DAPK1, NDST2, MAST3, RTN2, FGD1, VCAN, ACSF3, NRP2, SLC8A1, NIT2, ZMYM3, LAMA1, SATB2, CLN5, SEC24B, LIG4, PPP1R9B, VWF, FYB1, AREL1, SLC49A4, MYO18A, TAB2, PRKAB2, ASXL1, ARHGAP35, PRDM2, SLC22A15, BPTF, SMG5, NKG7, ELP4, SSC5D, RELCH, ZSCAN29, ELP1, PI4KB, TNRC6B, TRIM14, FGL2, ARAP3, COMMD3, MICAL2, ERAP2, AEBP2, CASP8AP2, TLN1, THRA, PCNX1, HDAC7, ZNF33A, LAMP3, INPP4A, ZNF407, DNAJC11, PXK, CCDC191, CPSF6, AFF2, BARD1, SH3PXD2A, MUC3A, NPL, CDK5RAP3, HIPK2, ILK, FASTKD3, CHIC2, HERC1, F5, MOB1A, ACSL4, RC3H1, FAT3, PCF11, MAN2A1, ERLIN1, MAP4, IGF2R, VEZF1, DPYD, PPFIA1, DNAJC7, BRD4, CSF2RB, IFIT1, SYNM, MCCC2, TNIK, RYR3, CD163L1, CHD1L, CLASP1, TANK, TINF2, CDS2, S100PBP, AGTPBP1, JAK1, MBD6, TMCO6, PACRGL, RNF6, RBM23, IRF4, UBR3, FLNA, AHNAK, PTPN23, RFX7, LYPLA1, DTX3L, IL12RB1, ZNF148, C3, GSPT1, SACM1L, PSIP1, HIVEP3, EIF3G, STK24, KPNB1, PPM1G, YAE1, UBE2L3, ZNF664, ZAN, TPST1, CD53, ZMIZ1, MTOR, MFN2, OR56B1, POLR1A, ATP6V1C1, TSC22D2, USP19, EIF5, SLC2A3, SRD5A3, STAT3, TLR7, ALDH1L1, ARPC3, CCNJ, ZNF394, CD96, ZFHX3, TBC1D2B, WDR11, PEX1, MORC2, DOCK2, MIER3, NDUFV3, NPAP1, LRP1, UBASH3B, HAVCR2, RYR1, WIPF1, NALF2, NUMB, SECISBP2L, DDX6, MUC7, DNAJB5, TRIB1, SPEN, UNK, ARID3B, NCSTN, IL7R, ZNF76, FRYL, FAM20B, FLT1, SETD5, GABPA, TOP2A, ZAP70, KMT2E, CLINT1, ZC3H12C, CILK1, MPPE1, TRIM28, CEP350, BRWD1, CRMP1, CD19, IPO8, ALMS1, CHD1, SCN5A, SYNE2, USP34, SMARCA2, DOCK8, MUC16, ZNF518B, ZNF626, TAOK1, LMOD1, TBPL1, CPEB4, TRPM7, OGFOD1, EP300, MAP3K14, CCAR1, TET1, PIK3CB, ABCB6, NBN, RANBP9, MICAL3, CCDC88C, GPNMB, NACA, DOK6

Column: 10434_2021_11135_MOESM4_ESM.xlsx-101738_CTC-PB_annotation_summar-Gene; 10434_2021_11135_MOESM4_ESM.xlsx-101738_CTC-PB_annotation_summar-EnsemblID
Caption: Supplementary file4 (XLSX 210 kb)
Genes (31): NCOR1, TMEM230, MLLT10, PAIP2, EMSY, SORL1, ARHGAP21, CARD6, UPF3A, DNAJC6, OR2B6, PBRM1, CHD7, TRIM25, ARID5B, MPZL1, JMJD1C, ARHGAP35, POLR2A, UBE3B, MS4A6A, PDPR, LASP1, TTLL3, ABCA1, ASXL2, PKNOX1, RSF1, LDHB, NFATC3, BPTF

Column: 10434_2021_11135_MOESM4_ESM.xlsx-112165_CTC-PB_annotation_summar-Gene; 10434_2021_11135_MOESM4_ESM.xlsx-112165_CTC-PB_annotation_summar-EnsemblID
Caption: Supplementary file4 (XLSX 210 kb)
Genes (20): PRX, CDC42BPG, CFAP65, CLK4, CD109, LEO1, GNGT2, ARHGAP9, NEDD9, MKI67, HIVEP3, LARP1, PTPRO, IGSF11, ZNF70, TLE4, ZNF609, RPS4X, MOB1B, TAF1L

Column: 10434_2021_11135_MOESM4_ESM.xlsx-112370_CTC-PB_annotation_summar-Gene
Caption: Supplementary file4 (XLSX 210 kb)
Genes (31): SLC45A4, RPSA, VMP1, HIVEP2, CD109, RSRC2, GNGT2, PRMT2, REC114, CKAP5, CERS5, MUC16, QRICH1, TFB2M, IGF2R, LSP1, HELZ, PA2G4, LANCL2, PAM, BRWD3, SYNE1, PEX12, NXPE3, STRAP, NCOA3, GARRE1, CTNNBL1, PDS5A, TRANK1, WDFY4

Column: 10434_2021_11135_MOESM4_ESM.xlsx-112370_CTC-PB_annotation_summar-EnsemblID
Caption: Supplementary file4 (XLSX 210 kb)
Genes (30): LSP1, HIVEP2, QRICH1, RPSA, PA2G4, CD109, SYNE1, NCOA3, CTNNBL1, GARRE1, CERS5, PAM, PRMT2, IGF2R, STRAP, HELZ, CKAP5, PEX12, GNGT2, PDS5A, BRWD3, RSRC2, SLC45A4, MUC16, TFB2M, LANCL2, TRANK1, NXPE3, VMP1, REC114

Column: 10434_2021_11135_MOESM4_ESM.xlsx-113059_CTC-PB_annotation_summar-Gene
Caption: Supplementary file4 (XLSX 210 kb)
Genes (49): PTAFR, ZNF226, PKHD1L1, ANKIB1, PROS1, NCOA6, LMBRD1, FBXL4, ATP6V1A, SAAL1, ETF1, DDX42, ANKRD12, HAUS6, NFKB1, CCNK, DUSP7, DYRK3, CPLANE1, INTS6, PRDM8, AP3B1, UBR4, NBAS, DOCK10, ZNF141, SMCHD1, RNF111, KYNU, CALM2, GSTM1, BRCA2, BMP2K, LRBA, ARHGEF12, PKN2, SETD2, ESYT1, ACAT1, ACSL4, TCTN3, RPS10, CWF19L2, TLR7, F5, NIPBL, TEP1, AGL, YTHDF3

Column: 10434_2021_11135_MOESM4_ESM.xlsx-113059_CTC-PB_annotation_summar-EnsemblID
Caption: Supplementary file4 (XLSX 210 kb)
Genes (50): RNF111, SETD2, GSTM1, TEP1, LRBA, PTAFR, ANKRD12, RPS10, TLR7, CALM2, YTHDF3, PROS1, ANKIB1, FBXL4, DOCK10, SAAL1, CCNK, NFKB1, NCOA6, DYRK3, HAUS6, AP3B1, DDX42, MARS1, INTS6, ACSL4, KYNU, NBAS, ESYT1, BRCA2, ACAT1, BMP2K, ZNF141, NIPBL, CPLANE1, ZNF226, UBR4, PRDM8, LMBRD1, CWF19L2, ETF1, F5, ATP6V1A, DUSP7, TCTN3, PKN2, ARHGEF12, AGL, PKHD1L1, SMCHD1

Column: 10434_2021_11135_MOESM4_ESM.xlsx-113166_CTC-PB_annotation_summar-Gene; 10434_2021_11135_MOESM4_ESM.xlsx-113166_CTC-PB_annotation_summar-EnsemblID
Caption: Supplementary file4 (XLSX 210 kb)
Genes (29): SMG6, MUC16, MUC3A, FAT3, CCNT1, GALC, MAN2A1, ATG2B, TSC1, PHACTR3, MYL12A, PAPSS1, PROSER1, ATP6AP2, TYW3, ZNF761, IGF2BP2, TOP6BL, HBE1, ARID1A, NCKAP1L, EIF4B, MUC12, ERAP2, S100A11, RNF213, LAMP3, ZFHX4, GABRA3

Column: 10434_2021_11135_MOESM4_ESM.xlsx-113166_MET1-PB_annotation_summa-Gene; 10434_2021_11135_MOESM4_ESM.xlsx-113166_MET1-PB_annotation_summa-EnsemblID
Caption: Supplementary file4 (XLSX 210 kb)
Genes (5): TRAPPC8, JAK2, TMEM131, FIGNL1, DENND4A

Column: 10434_2021_11135_MOESM4_ESM.xlsx-113457_CTC-PB_annotation_summar-Gene; 10434_2021_11135_MOESM4_ESM.xlsx-113457_CTC-PB_annotation_summar-EnsemblID
Caption: Supplementary file4 (XLSX 210 kb)
Genes (61): QSER1, PPP4R3A, PLBD1, LYST, YBX3, EP300, GOLGA7, PPP1R12A, SLC12A6, SPEN, CPPED1, PCLO, RORA, OSBPL11, FRY, MUC3A, CASQ1, NLRC4, CAPRIN1, CYTH4, LTN1, GPATCH8, RPS20, MUC16, LONP2, SYNE2, SEC24C, AKAP13, ZC3H13, SNX2, GPR50, ST6GAL1, KMT2A, BHLHE40, SLC11A1, NCOA3, PIP4K2A, S100A11, RERE, SSRP1, NIBAN1, POLR3A, AHNAK, GAPVD1, RBM27, ZFHX4, KLHDC3, TAB3, TET2, SEC14L3, BPTF, CRYBG2, ZNF200, MYO5A, MAML2, BCLAF3, TARS2, PSME2, PHF21A, MICU1, LIPN

Column: 10434_2021_11135_MOESM4_ESM.xlsx-113488_CTC-PB_annotation_summar-Gene
Caption: Supplementary file4 (XLSX 210 kb)
Genes (665): SCN5A, PDHB, HIVEP1, DUSP11, SERAC1, SIL1, ZNF512, ERAP2, GYG1, NXPH1, SHISA9, DCAF1, ITIH6, EIF4G3, CNTROB, MRO, ZEB2, KPLCE, SLC5A4, ARMH2, BOD1L1, SGCG, CRYGS, NUMBL, COG5, QTRT2, TMOD2, PDE8B, TLR3, F5, PCNT, SDE2, TRIM64C, CHRNB2, SCAF8, BPIFA3, DMGDH, HK1, ADAMTS9, TTC28, KANK1, DMBT1, UBAP2, TBCD, ACSM5, KIN, CDKAL1, MAPK1IP1L, DNTT, TLR8, STIM1, JADE3, CATSPERD, PCDH15, ZNF226, BPTF, ZNF223, PTPRC, ZNF195, SOS1, OR8D1, GDI2, OMG, DDR2, GMEB1, PGM2, MSRA, PTGR1, ZNF418, SHISA5, TEX10, RFC1, CDK5RAP2, AHCY, FIGN, OR10A4, KMT2A, HUWE1, OR7E24, COG4, KMT2C, DAB2, HEMGN, TEK, ZFHX3, UCHL1, ABTB2, PDGFD, USP9X, RESF1, PATE3, SACK1D, WIPF1, SLC25A3, ENKD1, RBM5, CYP2F1, OR2M3, NUP188, GNA14, OR8H3, OR11H12, TRIM71, TMEM131L, HOXA4, ASH1L, ADNP, TET2, GAB3, SMC1A, ADAMTS3, ZFHX4, STING1, MKI67, EVPL, C6orf132, PLA2G7, XPNPEP1, SCYL3, TLDC2, ADAM23, JARID2, ATP1A3, ZNF208, RNASE13, LRRC4C, NSUN6, ODAM, RNF168, ATG101, IZUMO3, RCL1, VWA3B, STIP1, CAST, SLC22A1, TRHDE, ERICH3, SNTG2, EIF3CL, CHL1, KIAA1549L, PLCB4, KIAA1217, GRAMD1B, DNAH5, SYNJ1, ITPR2, MUC19, FAM114A1, SLC25A14, SEMA3A, SAP130, NOP56, KLK13, GNPTAB, ATXN2, TMEM169, RGL1, WAPL, PDE6A, OR1M1, MATR3, OR6N2, GTPBP4, MMP13, RND3, ZZZ3, ZNF91, TMC7, PPP1R12A, OCRL, HIRIP3, IER3IP1, SLC20A2, POGK, SCUBE3, USP34, CTC1, ZBED2, GAD1, CFAP20DC, ROBO1, P3H2, FBN2, AOAH, FCHSD1, THTPA, OR52E2, ZNF33A, UBR4, PCMTD1, IPCEF1, DDX56, PKP1, ZNF132, KIF1B, LPIN1, TNPO1, TEX9, FCGR2A, NKTR, MYB, PDZD7, SUPT6H, SNX9, RWDD3, GJC1, PDE7A, THPO, ASAP2, RFX7, ABHD2, OR10AD1, OR6C75, ZC4H2, SAMD12, RYR2, ANK3, RSPH10B2, ANKRD36C, ANTXR2, ZNF234, TTLL5, CDH7, MUC16, SPTLC3, ZHX2, OR4S1, GRIN2A, SZT2, HERC4, NFKB1, CDS2, HABP4, GPN1, KALRN, PRMT5, ARHGAP21, OPRPN, OR1I1, ANKHD1, RIC8B, TYW1, TNRC6B, RYR3, CPNE9, N4BP2, RGPD8, CPT1C, BSN, TEX11, GK3, TIMM21, SLIT1, LY9, ERVH48-1, PACRG, POLD3, TNIK, OR5D14, SAMD4A, MOV10, PARP1, ARPP21, ZNF620, PDCL3, OTUD7B, SKAP1, MPL, OR1N2, KIZ, MYCBP2, OR1D4, LNPEP, MAP3K15, NFIB, LRP1, TAF1, FAT4, ADGRV1, GMPR, COG7, PCNX4, DIAPH1, SH3GL2, DHX8, DRC1, ZNFX1, ABCC8, AOC2, ITIH3, ZC3H13, RIT1, MAPK6, VPS13B, PCDHB1, TYW1B, MXRA5, WASL, FAT1, WDFY4, PFDN5, PLCG1, PDCD6IP, FSTL1, RELA, OR1L4, SLC25A17, RABGAP1, RPL30, PI4KB, FMN1, MYEF2, KIAA1549, UNC13C, CCL22, ARID1A, TACC2, DICER1, NFIL3, CNOT1, MGA, DACH1, UTP20, ADGRG4, VPS13D, THSD7A, PKHD1L1, TMEM86A, WDR7, DPYSL3, NSD3, ADAMTS18, NWD2, IGF2R, CFAP221, SEC31B, HYDIN, MYH7, KCNJ15, MUC12, KDM3B, OR8S1, ZYG11A, NFE2L2, ANKRD34B, RCBTB1, TSGA10, ABCC3, C10orf71, OR9G1, DDC, ZNF708, GPR156, RBPJ, USP10, EHMT1, SLC8A1, MINDY4, ANKRD46, GRIN2B, CTNNB1, CCL27, KNL1, SMG1, SMR3A, DNAH2, DPP8, CFTR, OR10K1, NUTM1, USP6NL, IGFN1, LIPH, ALG6, NSUN7, ADORA2B, TAF1L, SLC8B1, ABCA6, CCNT1, PDZD8, UBQLN3, ORC1, ITGA5, EIF2S3, BRK1, PDE3A, CMYA5, KIAA0319, SRCAP, MACF1, SMC5, RSPH3, AXIN2, MCTP2, DNAAF4, STBD1, ZNF518B, RPL21, CALCOCO1, ZNF473, TOB1, FCHO2, BEST3, STAU2, PCDHAC2, UBQLN1, UBN2, USP24, ALAS2, IFT172, PDE1C, GRIK5, OR10W1, CCNT2, SLC4A1AP, MYO1H, RC3H1, TTF2, ADORA3, FAM135B, HPS5, ZSCAN2, NHSL1, DOCK10, CD53, TPM3, PMS2, ATP8B3, CNST, BRD8, SORT1, UTP4, BCKDHB, ETF1, STAP1, UBA1, TRAF3IP3, COPB2, TMEM45B, FGD6, SYNE2, AS3MT, GPR50, ZNF470, ABCA1, GLT8D1, DMXL2, ARHGAP20, MDN1, ZNF382, PCCB, CHGB, UBR5, TEX47, ATRX, FTSJ3, STYK1, RANBP2, KIF4B, IL12RB1, PYHIN1, DNAH7, ERCC6, PPP1R12B, MED12L, GCLC, BRD10, SLC39A6, CD101, LRRIQ1, ELAC2, PACS1, RGS3, PAX7, MACROD2, CTSE, RGS10, CDH19, SETD5, PARP9, PTPRA, CNOT11, CNTNAP5, BCAS1, ELP1, ZNF638, GRAP2, ROR1, ZFP28, ACRV1, MBD1, BCL2, CYP2B6, XRN2, DDHD2, NFS1, CEMIP2, ZNF326, TSEN2, PATE1, DHX36, GTPBP1, SLC16A10, FER1L5, HSPA4, SLC22A13, RALGAPA1, HNRNPH3, ARMC8, MTNR1B, VWC2L, FUS, KIF13B, GRID2, LRIG2, SPATA31G1, ZSWIM5, ZNF777, MUC3A, KCNH4, OR5M11, TIMELESS, KMT2E, TRMT6, GATA3, GLOD5, ANKRD18B, DNHD1, GFRA1, BAZ2B, AMBRA1, ACO2, TIGIT, EXT2, ACTN1, HTT, SMG5, IL12RB2, RSPO1, MAP3K9, OR10A7, GCM1, GSDMB, MROH5, AFG3L2, IQCH, GOT2, SACS, NUDT9, EXOC3, MYL1, TTN, C6, RPS24, CCDC6, ABCA5, SLC1A3, CEP89, COL1A1, SCMH1, UBA7, SBF2, CDH8, SPATA12, RNFT1, RPL11, ZBTB4, YLPM1, SERTM2, RAPGEF2, SPATA19, UBE3C, PPFIA2, IL27, RTL3, ARHGAP19, ZC3HC1, WNK1, BOP1, GOLIM4, ASTN2, SNTB1, ZNF184, OR8B8, MAN2B2, DOK5, CSMD2, OR6B2, FSHR, CNOT4, AMBN, CALM2, SLC6A16, IL31RA, NBN, USO1, KCNU1, IGSF10, CARMIL1, DEFB127, PRRC2C, RIC1, NUP98, APOBEC2, TAB3, ODF4, BZW1, ARMCX4, ATP6AP1, ELP3, KIAA0586, MS4A8, MUC5B, SDHB, SMCHD1, GABRA3, UFL1, TBX20, OR52B6, CILP, MUC7, CDK12, RABGGTA, MYL3, PLA2R1, PPP4R3A, SUPT4H1, EHBP1L1, OR51L1, HNRNPA3, NIN, CTNNA3, ESS2, SLIT3, RGPD4, MXD1, RAB7B, ZRANB1, EZH2, LRIF1, RERE, PLXNA2, MYO5C, DSP, MUC17, C2CD3, GTF2E1, CERS2, NAV2, SLC7A14, ZBTB41, FAT2, PTPRD, KCNK18, RPS6KB1, ALMS1, CCDC22, ARHGAP10, RNASEH1, SGIP1, NEK11, GCNT1

Column: 10434_2021_11135_MOESM4_ESM.xlsx-113488_CTC-PB_annotation_summar-EnsemblID
Caption: Supplementary file4 (XLSX 210 kb)
Genes (665): GSDMB, SACK1D, RTL3, PACRG, ERCC6, MUC5B, SDHB, THTPA, COG5, RC3H1, COL1A1, GAB3, OR4S1, ITIH6, THPO, ACTN1, CPNE9, FAT2, EHBP1L1, CTC1, PDE3A, OR6B2, UCHL1, KIF4B, PDE7A, PATE1, UBR4, POLD3, DNAAF4, ELAC2, SLC6A16, HOXA4, CATSPERD, BSN, LIPH, SLC25A17, PATE3, FUS, BEST3, MYL3, ANTXR2, NUMBL, KIF1B, ANKRD34B, SLC7A14, RGPD8, POGK, DOK5, HIRIP3, MAP3K9, FAM114A1, MYCBP2, MINDY4, RFC1, HSPA4, HK1, ALG6, SLC5A4, SLC22A1, ZNF382, KMT2A, KIF13B, CARMIL1, CHGB, C6, ADAMTS3, MYO5C, OR51L1, SHISA9, TNRC6B, TEX47, UBE3C, TAB3, IER3IP1, COG7, MACF1, SCMH1, RPL30, ZFHX3, NUP98, SETD5, RBM5, SZT2, RND3, DMGDH, GLT8D1, MMP13, ERVH48-1, ABTB2, KPLCE, UBQLN3, ARHGAP10, EIF4G3, MPL, HYDIN, GATA3, NHSL1, TYW1B, DRC1, RAPGEF2, GCLC, RGPD4, ABHD2, KIAA1217, FMN1, SLC20A2, ADGRG4, IFT172, GRIN2A, ADNP, EHMT1, IQCH, ZSWIM5, AS3MT, BCAS1, PDZD7, PCDH15, RGL1, TEK, DACH1, ZNF195, ARPP21, CPT1C, RNASE13, CDH19, TMEM169, ATRX, ZHX2, MGA, IL31RA, GTPBP1, NFIL3, ZNF708, SLC39A6, NUP188, ACO2, CFAP221, LRRIQ1, MAPK6, VWC2L, DHX36, OR1L4, SCYL3, GNA14, DDX56, PDCD6IP, XPNPEP1, DPP8, GTPBP4, USP34, TTN, DMXL2, KDM3B, AOC2, ABCA5, SYNE2, RIC1, IGFN1, OTUD7B, MUC3A, TTF2, TAF1L, NKTR, TYW1, NFS1, FTSJ3, CDK12, FBN2, CILP, USP9X, RNASEH1, OR1I1, SMG5, UTP20, SERAC1, UBAP2, LPIN1, ORC1, DSP, KANK1, FIGN, PDE1C, PPP1R12A, CSMD2, OR1M1, PRRC2C, BRD10, STING1, CNOT1, GTF2E1, MXD1, RESF1, LRRC4C, VWA3B, GLOD5, SLIT1, DEFB127, TBCD, HUWE1, SNTB1, ZNF184, ADORA2B, HPS5, OR11H12, ZZZ3, AXIN2, OR6C75, CAST, SLC8B1, MAPK1IP1L, ASH1L, ADORA3, SDE2, KIN, ZBTB41, SGCG, CHL1, ZNF226, SNTG2, MUC17, MAP3K15, RPS6KB1, CNTROB, FSTL1, SUPT4H1, GRAMD1B, PLCG1, MSRA, HTT, CNOT11, KNL1, CCL22, UBQLN1, ASAP2, NAV2, DHX8, MOV10, SLC25A14, SIL1, TMEM45B, IGF2R, USP24, TIMM21, ZNF470, MACROD2, TSGA10, GMEB1, GABRA3, JADE3, PCNT, RFX7, MS4A8, F5, FCHO2, DNAH2, ARHGAP20, UNC13C, ACSM5, NIN, ABCA6, IL27, GPN1, IL12RB2, NSUN6, ITGA5, CYP2B6, FAT4, OR8D1, SPTLC3, PCCB, RIT1, MCTP2, EXOC3, OR10A4, ANKRD36C, DNHD1, MUC7, STYK1, RYR2, APOBEC2, MROH5, DCAF1, STBD1, ANKRD46, FGD6, NUDT9, FAM135B, SEC31B, IL12RB1, UFL1, KALRN, PPP4R3A, DNTT, SKAP1, PYHIN1, SMC5, ZC4H2, DNAH5, PDCL3, OMG, SPATA31G1, ELP3, TRHDE, RSPH10B2, ABCA1, ZNF91, PDE8B, GYG1, HIVEP1, GNPTAB, PKP1, RPL11, ARMCX4, OR52B6, SAMD12, PARP1, GCM1, XRN2, GRIK5, MED12L, GDI2, COPB2, ABCC8, USP10, ZYG11A, ZNF223, PLA2R1, TMOD2, ATXN2, ADGRV1, JARID2, GRIN2B, KIAA1549, SYNJ1, P3H2, ALAS2, TACC2, SMC1A, OR10A7, IPCEF1, PDZD8, ZC3HC1, C10orf71, SEM1, CTNNB1, QTRT2, PMS2, RIC8B, MUC12, MYEF2, EIF2S3, MYL1, USO1, BPTF, RWDD3, PI4KB, RERE, TNIK, TEX9, GOT2, ZNF208, TOB1, RSPO1, RGS3, TNPO1, HERC4, LRIG2, PDHB, WIPF1, BAZ2B, PLCB4, ZBTB4, ADAMTS9, PFDN5, ZNF777, OR10K1, BCL2, SRCAP, TRMT6, MBD1, TAF1, ZRANB1, PCDHAC2, MUC16, ETF1, CCNT2, ITPR2, RABGGTA, TIGIT, BCKDHB, SLIT3, DDC, IZUMO3, PPP1R12B, ZNF620, ROBO1, SEMA3A, TMEM131L, BOP1, PPFIA2, SCUBE3, ERICH3, CALM2, WASL, SMCHD1, ZFHX4, OR8H3, USP6NL, FCGR2A, CNOT4, MATR3, CCDC22, MYH7, FSHR, OPRPN, GOLIM4, LNPEP, FAT1, KCNU1, GCNT1, ZNF418, ESS2, ABCC3, SH3GL2, FCHSD1, ANKRD18B, UBA1, C6orf132, RGS10, NFIB, PARP9, CFTR, GMPR, TET2, UBR5, THSD7A, SPATA12, PLA2G7, SGIP1, SNX9, PAX7, OR6N2, NFE2L2, CDH7, OR5D14, OR5M11, PCNX4, CALCOCO1, SAMD4A, ERAP2, ADAMTS18, SMG1, PTPRA, DICER1, EZH2, ZSCAN2, FER1L5, COG4, NSUN7, SLC25A3, ATP6AP1, ATP1A3, PTGR1, NWD2, BRD8, ARHGAP21, SPATA19, RELA, CNTNAP5, PLXNA2, VPS13D, XNDC1N, ADAM23, ODAM, DMBT1, OR52E2, EXT2, KCNH4, LY9, CEP89, AOAH, ARMC8, EIF3CL, KMT2E, KIAA0586, CTSE, SUPT6H, LRP1, PGM2, SLC8A1, CD101, TLR3, KIZ, OCRL, RAB7B, ATP8B3, TMC7, RALGAPA1, STAU2, CHRNB2, ARMH2, NOP56, TEX11, YLPM1, ARID1A, OR2M3, KMT2C, LRIF1, SHISA5, PTPRD, HEMGN, OR10AD1, ZNF132, MXRA5, ELP1, MDN1, SORT1, ZNF326, CDH8, ZEB2, ZNF33A, KCNJ15, IGSF10, CDKAL1, PTPRC, SERTM2, AMBRA1, ACRV1, WDR7, MAN2B2, OR8B8, AHCY, TEX10, DUSP11, HNRNPA3, CCNT1, CCDC6, ZNFX1, ANK3, PACS1, STIM1, RABGAP1, SLC1A3, MUC19, VPS13B, DIAPH1, GPR156, STAP1, GK3, MRO, UBA7, GRID2, TBX20, TPM3, RPL21, TRAF3IP3, OR7E24, ZFP28, SLC16A10, CTNNA3, ASTN2, ZNF473, OR10W1, ZNF512, CNST, MYB, DDR2, PDE6A, KIAA1549L, SCN5A, RANBP2, BOD1L1, NUTM1, RNFT1, BRK1, ODF4, PCDHB1, BPIFA3, AFG3L2, RPS24, SAP130, ALMS1, TRIM71, CD53, ZNF638, CDS2, PRMT5, DNAH7, PCMTD1, ZNF234, SCAF8, OR9G1, UTP4, KIAA0319, DAB2, OR1N2, NSD3, ENKD1, DDHD2, NFKB1, TLDC2, ITIH3, ARHGAP19, SBF2, ROR1, CERS2, GJC1, CDK5RAP2, TTLL5, WNK1, DOCK10, ANKHD1, RSPH3, SLC22A13, SOS1, ZBED2, EVPL, SACS, MKI67, GRAP2, MYO1H, TSEN2, NXPH1, ZNF518B, ATG101, NEK11, C2CD3, NBN, PKHD1L1, SMR3A, PDGFD, RCL1, SLC4A1AP, OR1D4, HABP4, RYR3, CCL27, GPR50, GAD1, TIMELESS, TMEM86A, RCBTB1, DPYSL3, CFAP20DC, WAPL, TRIM64C, UBN2, BZW1, TLR8, RBPJ, KCNK18, KLK13, AMBN, MTNR1B, STIP1, CYP2F1, ZC3H13, CRYGS, GFRA1, TTC28, RNF168, N4BP2, CEMIP2, HNRNPH3, CMYA5

Column: 10434_2021_11135_MOESM4_ESM.xlsx-113488_MET1-PB_annotation_summa-Gene; 10434_2021_11135_MOESM4_ESM.xlsx-113488_MET1-PB_annotation_summa-EnsemblID
Caption: Supplementary file4 (XLSX 210 kb)
Genes (8): CDKL4, MUC3A, G3BP1, MMADHC, TNIK, P2RY14, DOK5, TTC12
